Paper: PMC6109843
Source: Rummagene, which extracts columns of genes from supplementary tables. Genes are given as human symbols even where the study used another organism, and not in the table's order.

Column: jm8b00782.nxml--Unnamed_0
Caption: ALKs 1–6 and all off-targets identified in Figure 5, for both 16 and 21 (**Table 5**)  KD’s for ALKs 1–6 and All off-Targets Identified for Compounds 16 and 21akinaseALK1ALK2ALK3ALK4ALK5ALK6BRAFRAF1KITPDGRFAPDGRFB
Genes (8): ACVR1 ACVR1B BMPR1A BMPR1B BRAF KIT RAF1 TGFBR1
